Paper: PMC7616981
Gene lists read by software from the paper's tables and supplementary files (Rummagene). Names were converted to human gene symbols, whatever the organism studied; row order is not kept.

Column: EMS118405-supplement-Supplementary_Tables.xlsx-Suppl_Table_4-CaTCH-isolated_clone_with_reduced_drug_response_shows_pre-existing_transcriptional_features_of_RAFi_MEKi-resistance_in_vivo
Genes (42): MYC, ERBB2, STAT1, FOXM1, TGFB1, EGFR, NUPR1, EGF, RPTOR, CDKN2A, RABL6, SMARCB1, IL5, ESR1, YAP1, PTGER4, CCND1, SCAP, MITF, SREBF2, IL10RA, SREBF1, MAPK1, WNT3A, E2F3, HGF, RBL2, E2F1, IFNG, IFNB1, PTGER2, IL1B, SOCS1, TLR3, UCP1, TAL1, NKX2-3, BRD4, IRF1, CSF2, KDM5B, MYBL2
